Paper: PMC8477535 (part 12 of 25)
Gene lists read by software from the paper's tables and supplementary files (Rummagene). Names were converted to human gene symbols, whatever the organism studied; row order is not kept.

Column: 12943_2021_1419_MOESM24_ESM.xlsx-C0_FB-1-Unnamed_0; 12943_2021_1419_MOESM24_ESM.xlsx-C0_FB-1-Gene
Caption: well as activation markers such as MX1 and S100A8 in keratinocytes (Fig. S8E-F, Table S**23**)  Additional file 24: Table S23
Genes (255): ABCA10, ABCA8, ACADVL, ACAP2, ADIRF, ADM, AGTR1, AHNAK, AHR, AKR7A2, AMOTL1, ANXA11, APP, AQP1, AQP3, ARHGAP10, ATP5F1D, ATP5MC2, BST2, C3, C7, CADM3, CCDC50, CCL19, CCN2, CD248, CD34, CD74, CDKN1A, CES1, CFD, CHCHD10, CHRDL1, CLTB, COL14A1, COL15A1, COL4A2, COL6A3, CREG1, CRTAP, CSF1, CST3, CTSF, CXCL12, CYBRD1, CYC1, CYP7B1, DBN1, DCLK1, DKK2, DKK3, DMKN, DNAJB1, DSP, DUSP1, DYNLL1, EEF1A1, EEF1B2, EFEMP1, EIF3E, EIF4A3, EPSTI1, FABP5, FBLN1, FBN1, FGFR1, FKBP9, FLNA, FN1, FOS, FOSB, FSTL1, GALNT15, GAS6, GDF10, GLG1, GLUD1, GREM1, GREM2, GRINA, GSN, HIGD2A, HLA-DPA1, HLA-DPB1, HLA-DRA, HLA-DRB1, HP1BP3, HRCT1, HTRA1, IER2, IFI27, IFI44L, IFI6, IFIT3, IFITM1, IFITM3, IFNGR2, IGFBP3, IGFBP4, IGFBP5, IGFBP7, IL16, IL32, IL33, IL6ST, ISG15, ITGB1, ITM2A, ITM2B, JAK1, KDELR2, KLF4, KLF9, KLHDC2, KRT1, KRT10, KRT14, KRT15, KRT2, KRT5, KRTDAP, LAMA4, LAMB1, LAMB2, LAMP1, LDB2, LGALS3BP, LGALS7, LGALS7B, LHFPL6, LIFR, LOX, LRP1, LTBP1, LTBP3, LTBP4, LY6D, LY6E, MAP1LC3A, MATN2, MBNL1, MDK, MFAP5, MMP23B, MRC2, MRPS6, MT-ATP8, MT-CO1, MT-ND1, MT-ND3, MT1E, MT1F, MT1X, MT2A, MTCH1, MX1, MXRA5, MYC, MYO1B, NBL1, NDUFB11, NENF, NFKBIA, NME2, NPC2, NPDC1, NPM1, NR4A1, NRP1, OAS1, OLFML1, OSMR, OSR1, PABPC1, PAM, PDGFRA, PDGFRB, PDIA3, PER1, PERP, PI16, PID1, PIK3R1, PLA2G2A, PLAC9, PLAGL1, PLXDC1, POSTN, PPDPF, PPL, PRELID1, PROS1, PRRX1, PSIP1, PSMB9, PTMS, PTN, RAC1, RCN1, RCN2, REV3L, RNF130, RPL10, RPL13, RPL18A, RPL28, RPL7A, RPL8, RPLP0, RPS19, RPS26, RPS3, RPS4Y1, S100A11, S100A14, S100A2, SAT1, SCARB2, SERF2, SERPINA5, SERPINE2, SFN, SGCE, SH3BGRL3, SIRAL2, SLC25A5, SLC5A3, SLIT3, SLPI, SNX9, SON, SPTBN1, SRSF5, SSPN, STAT1, SVEP1, SYNE1, TCF4, TGFBR2, TIMP3, TMEM176A, TMEM47, TNFAIP6, TNXB, TSC22D1, TSC22D3, TSPAN3, TSPAN8, TUBA1C, TWIST2, VCAN, XBP1, ZBTB16, ZNF385D, ZRANB2

Column: 12943_2021_1419_MOESM24_ESM.xlsx-C1_TC-1-Unnamed_0; 12943_2021_1419_MOESM24_ESM.xlsx-C1_TC-1-Gene
Caption: well as activation markers such as MX1 and S100A8 in keratinocytes (Fig. S8E-F, Table S**23**)  Additional file 24: Table S23
Genes (180): ACTB, AHNAK, ANKRD12, ANTXR2, ARGLU1, ARHGAP15, ATP5F1D, CCL5, CD200R1, CD248, CD27, CD52, CD69, CD8A, CD8B, CD9, CD96, CHCHD10, CITED2, CLTB, COTL1, COX7C, CRTAP, CST7, CTSW, CYBA, DEK, DHX36, DIAPH1, DMKN, DNAJB6, DOCK8, DSP, DUSP2, EGLN3, EIF3E, EIF5A, EML4, FABP5, FBXO32, FNBP1, FOXP1, GLIPR1, GLUD1, GNB2, GRAP2, H2AZ2, H4C3, HCST, HLA-DQB1, HLA-DRB5, IFI27, IFI35, IFITM1, IFITM2, IL6ST, INPP4B, ISG15, ITGB1, ITM2B, JAK1, JAK3, KLHDC2, KLRB1, KRT1, KRT10, KRT14, KRT5, KRT7, KRTDAP, LAMP1, LGALS7B, LRRFIP1, LY6E, MCUB, METTL9, MIIP, MT-ATP8, MT-CYB, MT-ND1, MT-ND2, MT-ND3, MT-ND4, MT-ND4L, MT-ND5, MT2A, MTCH1, MX1, MYADM, MYC, NBAS, NDFIP2, NKG7, NME2, NR3C1, NSD3, PAG1, PERP, PGK1, PIM2, PNRC1, PPIA, PRDX1, PRRC2B, PSIP1, PSME2, PTGER4, PTPRA, PTPRCAP, RAC1, RBM17, RBM39, RCAN3, RCSD1, RESF1, RGCC, RGS1, RNF115, RNF187, RPL10, RPL21, RPL22, RPL23, RPL27, RPL27A, RPL31, RPL34, RPL35, RPL35A, RPL36, RPL37, RPL37A, RPL38, RPL41, RPLP0, RPLP2, RPS11, RPS17, RPS2, RPS20, RPS21, RPS25, RPS26, RPS27, RPS28, RPS29, RPS4Y1, SAMHD1, SAT1, SEC62, SFN, SLA, SLBP, SLC25A5, SLC25A6, SLC4A7, SLF1, SMAP1, SOCS1, SORL1, STAT1, STAT3, SUN2, TAF1D, TENT5C, TGFBR2, THEMIS, TLE5, TMEM248, TMX4, TNF, TOMM7, TTC39C, UBE2L6, USP15, VBP1, XBP1, YBX1, YWHAH, ZFP36L2

Column: 12943_2021_1419_MOESM24_ESM.xlsx-C2_FB-2-Unnamed_0; 12943_2021_1419_MOESM24_ESM.xlsx-C2_FB-2-Gene
Caption: well as activation markers such as MX1 and S100A8 in keratinocytes (Fig. S8E-F, Table S**23**)  Additional file 24: Table S23
Genes (328): ABCA8, ABCC9, ABI3BP, ACADVL, ADAM33, ADH1B, ADIRF, ADK, ADM, AEBP1, AGTR1, AHNAK, AHNAK2, AKR7A2, ANXA11, AP1S2, APOE, APP, AQP1, AQP3, ARFGEF3, ASPN, ATF3, ATP5F1D, B2M, BEX3, BST2, C12orf75, C15orf61, C1QTNF4, CADM3, CAPN2, CAPS, CAST, CAV1, CCDC146, CCL2, CCN5, CCND1, CCNI, CD248, CD34, CD55, CD68, CD74, CD81, CDKN1A, CERCAM, CES1, CFD, CHRDL1, CLTB, CLU, COL12A1, COL14A1, COL1A1, COMP, CPE, CPVL, CREG1, CRTAP, CST3, CTSD, CTSF, CTSK, CXCL2, CYBRD1, DBN1, DCN, DKK1, DKK2, DMKN, DNAJA1, DNAJB1, DPP4, DPT, DSC3, DSG1, DSP, DUSP1, EEF1A1, EEF1B2, EEF1D, EGR1, EIF3E, EIF3F, ELANE, EMILIN2, FABP5, FAM50A, FBLN1, FBN1, FCGRT, FGFBP2, FGFR1, FIBIN, FKBP9, FLNA, FN1, FOS, FOSB, GADD45B, GADD45GIP1, GAS6, GEM, GFRA1, GLDN, GLG1, GNB2, GPC3, GPNMB, GRINA, GSN, HEXB, HLA-B, HLA-C, HMGN2, HNRNPA1, HPGD, HRCT1, HSP90AB1, HSPA1A, HSPA1B, HSPA8, HSPB1, HTRA1, HTRA3, ID3, IER2, IFI27, IFI35, IFI44L, IFI6, IFIT3, IFITM1, IFITM2, IFITM3, IFNGR2, IGF1, IGFBP3, IGFBP4, IGFBP7, IGSF10, IL16, IL6ST, IRF1, ISG15, ITGA11, ITGB1, ITM2A, ITM2B, JAK1, JUN, JUNB, KDELR2, KLF3, KLHDC2, KRT1, KRT10, KRT14, KRT15, KRT2, KRT5, KRTDAP, LAMB2, LAMC1, LAMP1, LDHA, LEPR, LGALS3BP, LGALS7, LGALS7B, LGR5, LHFPL6, LRP1, LTBP2, LTBP3, LTBP4, LUM, LY6D, LY6E, MAPT, MATN2, MATN4, MCOLN3, MCUB, MDK, MFAP5, MMP2, MMP23B, MRC2, MRPS6, MT-ATP8, MT-CO1, MT-ND1, MT-ND3, MT1M, MT1X, MT2A, MTCH1, MTSS1, MX1, MX2, MYC, MYL9, MYOF, NBL1, NENF, NIBAN1, NME2, NOP53, NPDC1, NPM1, NR1D1, NR4A1, OAS1, PABPC1, PAM, PCOLCE2, PCSK1N, PDGFRB, PDIA3, PERP, PHPT1, PI16, PIK3R1, PLA2G2A, PLAAT4, PLAC9, PLBD2, PLPP3, PLSCR1, PNRC1, PODN, POSTN, PPDPF, PPL, PPP1R15A, PRDX6, PRELID1, PRG4, PROS1, PSIP1, PSMB8, PSMB9, PSME2, PTGDS, PTGIS, PTMS, PTOV1, PYCARD, QPCT, RAB13, RAC1, RAMP2, RBM3, RCN1, RCN2, RECK, REXO2, RGCC, RGS16, RPL13, RPL18A, RPL28, RPL4, RPL7A, RPL8, RPLP0, RPS19, RPS26, RPS27, RPS3, RPS4Y1, S100A14, S100A2, S100A6, SCARA5, SEMA3D, SERF2, SERTAD1, SFN, SGCA, SGK1, SH3PXD2B, SIRAL2, SLC2A3, SLC5A3, SLIT3, SMOC2, SNX9, SOCS1, SOD2, SOD3, SP5, SPAG9, SPARC, SPTAN1, SPTBN1, SSC5D, STAT1, SVEP1, TGFBR3, THBS2, THY1, TIMP2, TIMP3, TMEM176A, TMEM176B, TNFAIP2, TNFAIP6, TNXB, TPM1, TSPAN8, TUBB4A, TUSC3, TWIST2, UCHL1, VCAN, VIM, WIF1, XBP1, XG, YWHAH, ZBTB16, ZFP36, ZFP36L1, ZYX

Column: 12943_2021_1419_MOESM24_ESM.xlsx-C3_TC-2-Unnamed_0; 12943_2021_1419_MOESM24_ESM.xlsx-C3_TC-2-Gene
Caption: well as activation markers such as MX1 and S100A8 in keratinocytes (Fig. S8E-F, Table S**23**)  Additional file 24: Table S23
Genes (325): ACTB, ACTG1, AKR1A1, ALOX5AP, ANKLE2, ANP32B, ANXA11, APBB1IP, ARF5, ATP1A1, ATP5F1D, ATP5MC3, ATP6AP1, ATP6V1F, BANF1, BATF, BCAP31, BIRC3, BNIP3L, BRD2, BST2, CARS1, CBLB, CCL5, CCNH, CCT3, CD200R1, CD248, CD27, CD28, CD3D, CD4, CD40LG, CD47, CD52, CD70, CD8A, CD8B, CD9, CDC42EP3, CDCA7, CFLAR, CHCHD10, CHCHD2, CITED2, CKLF, CLSTN1, CLTB, CMTM7, COMMD6, COTL1, COX5A, CRIP1, CRTAP, CSRNP1, CST7, CTHRC1, CTSC, CTSH, CXCR4, CXCR6, CYBA, CYCS, DDIT4, DDX3Y, DEK, DHX36, DMKN, DNAJB6, DOCK8, DRC9, DSP, DUSP2, EEF1A1, EGLN3, EIF3E, EIF4A3, EIF4B, EIF5A, FABP5, FBXO32, FCER1G, FGFBP2, FGL2, FNBP1, FOS, FOSB, FTH1, FXYD7, GBP2, GBP5, GEM, GLIPR1, GNB2, GPR183, GRAP2, GSDMD, GYPC, GZMB, H2AZ2, H4C3, HLA-DQB1, HLA-DRB1, HNRNPAB, HOPX, HPRT1, HSP90AA1, HSPB1, IDH2, IFI27, IFI35, IFITM1, IFITM2, IL13, IL2RG, IL32, IL6R, IL6ST, IL9R, IMPDH2, INPP4B, INSIG1, ISG15, ISOC2, ITGB1, ITGB2, ITM2B, IVNS1ABP, JAK1, JAK3, JMJD1C, JUNB, KHDRBS1, KLF2, KLF3, KLHDC2, KLRB1, KPNA2, KRT1, KRT10, KRT14, KRT5, KRT7, KRT81, KRT86, KRTDAP, LAMP1, LDLR, LGALS7B, LMAN2, LRRFIP1, LY6E, MAF, MAGT1, MARCKSL1, MCL1, MCUB, MDH2, METTL9, MIIP, MRPL24, MT-CO1, MT-CO2, MT-ND1, MT-ND2, MT-ND3, MT1E, MT1F, MT1X, MT2A, MTHFD2, MYADM, MYC, NABP1, NAMPT, NBAS, NCR3, NDFIP2, NDUFB11, NEK7, NFKBIA, NKG7, NME1, NME2, NOSIP, NR3C1, NR4A2, NTRK2, ODC1, OGT, PAG1, PCBP1, PDCD1, PDE4D, PDLIM2, PERP, PGD, PGK1, PHB1, PHLDA2, PIM2, PIM3, PITHD1, PNRC1, PPA1, PPIA, PPIB, PRDM1, PRDX1, PRDX4, PRF1, PRKCH, PRXL2C, PSIP1, PSMD8, PSME1, PSME2, PSTPIP2, PTGER4, PTPRCAP, RAC1, RASA3, RBM17, RBM3, RCAN3, REEP3, RESF1, RGCC, RGS1, RNASET2, RNF187, RNF213, RPL10, RPL13A, RPL21, RPL22, RPL22L1, RPL23, RPL23A, RPL27A, RPL31, RPL32, RPL34, RPL35, RPL35A, RPL36AL, RPL37, RPL38, RPL41, RPLP0, RPLP2, RPS11, RPS14, RPS15, RPS15A, RPS18, RPS2, RPS20, RPS21, RPS25, RPS26, RPS27, RPS27A, RPS28, RPS29, RPS4Y1, RPS6KA5, RSRP1, S100A10, SAMHD1, SAMSN1, SCPEP1, SELPLG, SEPTIN9, SFMBT2, SFN, SLA, SLAMF1, SLBP, SLC25A5, SLC25A6, SLC4A7, SOCS1, SORBS3, SORL1, SPINK2, SQSTM1, SRI, SRSF7, STAT1, STAT3, STAT4, SUN2, TENT5C, TGFBR2, THEM4, THEMIS, TIMP1, TIPARP, TLE5, TMX4, TNF, TNFRSF1B, TNKS2, TNS3, TOX, TPI1, TSC22D3, TSEN34, TSHZ2, TTC39C, TUBA1B, TWIST1, TYROBP, UBA52, UBE2L6, UBE2Q2, UGP2, USP16, VPS28, XBP1, XCL1, ZFP36L2, ZNHIT1, ZYX

Column: 12943_2021_1419_MOESM24_ESM.xlsx-C4_KC-1-Unnamed_0; 12943_2021_1419_MOESM24_ESM.xlsx-C4_KC-1-Gene
Caption: well as activation markers such as MX1 and S100A8 in keratinocytes (Fig. S8E-F, Table S**23**)  Additional file 24: Table S23
Genes (279): ABLIM1, ACTG1, ADIRF, ALDH2, ALDH3A1, ANGPTL4, APOD, AQP3, AREG, ARL6IP1, ARL6IP6, ATP1B3, ATP2B4, ATP5F1D, ATP5F1E, ATP5ME, ATP6V0B, ATP6V0C, B2M, BAG1, BAIAP2, BCL11A, BRD2, CA2, CACYBP, CALML3, CAPNS2, CBR1, CCDC47, CCDC80, CCL21, CCT2, CD44, CD74, CD82, CD9, CDC42EP1, CFD, CHCHD10, CLDN1, CLTB, CLU, COL17A1, CRABP2, CRIP1, CRTAP, CST3, CSTA, CTNNBIP1, CXADR, CYB5R1, CYC1, CYP3A5, DAAM1, DCD, DDIT4, DDR1, DDX3Y, DEGS1, DMKN, DNAJB1, DNAJB6, DSC3, DSG1, DSG3, DST, DUSP1, EBPL, EFNA1, EFNB1, EHF, EIF3K, EIF6, EPHB6, EPRS1, F12, FABP5, FBXW7, FGFBP1, FOS, FSCN1, FTH1, FUS, GADD45B, GAS6, GATA3, GJA1, GNB2, GPBP1, GPNMB, GRN, GSTP1, H4C3, HBB, HBEGF, HEXIM1, HLA-B, HLA-DRB1, HMGCR, HOOK2, HSD17B10, HSP90AA1, HSP90AB1, HSPA1A, HSPA1B, HSPA5, HSPA8, HSPH1, ID2, ID3, IER2, IER3, IER5, IFI27, IFI6, IFITM1, IFRD1, IGFBP5, IGFBP7, IGSF8, IL1RN, INTS6, IP6K2, JAG1, JUN, JUNB, JUP, KIF5B, KLF3, KLF5, KLF6, KRT14, KRT15, KRT16, KRT2, KRT5, KRT6A, LGALS1, LGALS7, LMNA, LTBR, LY6D, LY6E, MAFB, MFSD2A, MGP, MGST2, MPZL2, MRPL23, MT-ATP8, MT-CO2, MT-ND3, MT-ND6, MT1G, MT1X, MT2A, MTCH1, MX1, MYCBP2, MZT2B, N4BP2L2, NABP1, NDFIP2, NENF, NFKBIA, NUPR1, OAS1, PERP, PLP2, PLPP2, PLTP, PMAIP1, PNISR, PRELID1, PRKDC, PSMA4, PSME2, PTMS, PTPRF, PTPRZ1, PYCARD, RAC1, RAN, RBM17, RBM25, RHOV, RND3, RNF11, RPL23, RPL26, RPL27, RPL27A, RPL30, RPL31, RPL32, RPL34, RPL35, RPL35A, RPL36, RPL37, RPL37A, RPL38, RPL39, RPN2, RPS14, RPS18, RPS21, RPS23, RPS24, RPS25, RPS26, RPS27, RPS28, RPS29, RPS4X, RPS4Y1, RSRP1, RTN3, RTN4, S100A14, S100A16, S100A6, S100A7, S100A8, S100A9, SERTAD1, SFN, SFPQ, SH3YL1, SLC25A5, SLC2A1, SLC38A2, SLC39A6, SMG1, SMPDL3A, SOX15, SPARCL1, SPINK5, SPINT2, SPPL3, SRSF3, SRSF7, SSR4, SYNGR2, TAF1D, TAP1, TECR, TFAP2A, TFAP2C, THEM5, TIMM13, TKT, TLE4, TMBIM1, TMED9, TMEM45A, TMEM50A, TMEM59, TMEM79, TMSB10, TMTC3, TNFRSF19, TNFSF10, TOMM7, TPPP3, TRA2A, TSPAN3, TUBB4B, UBB, UBXN4, UQCRC1, VCP, VDAC1, VIM, VSIG10L2, WSB1, YBX1, ZC3H12A, ZNG1A

Column: 12943_2021_1419_MOESM24_ESM.xlsx-C5_FB_EC-Unnamed_0; 12943_2021_1419_MOESM24_ESM.xlsx-C5_FB_EC-Gene
Caption: well as activation markers such as MX1 and S100A8 in keratinocytes (Fig. S8E-F, Table S**23**)  Additional file 24: Table S23
Genes (514): A2M, ABCA1, ABCA8, ACKR1, ACTB, ACTN1, ADAM15, ADGRL4, ADH1B, ADIRF, ADM5, ADRB2, AEBP1, AFAP1L1, AIF1, AKR1C1, AKR1C3, ALOX5AP, ANXA1, AOPEP, APOD, APOE, APP, AQP1, AREG, ARHGAP29, ARHGAP31, ARHGDIB, ARHGEF3, ARL4A, ARL4C, ARPC3, ATF3, ATP1A1, ATP5MC2, ATP5ME, B2M, BACE2, BCAM, BCL2A1, BEST1, BIRC3, BTG1, C11orf96, C1QA, C1QB, C1QC, C1R, C1S, C1orf21, C2CD4B, C3, C5AR1, CALCRL, CALR, CAV1, CAV2, CAVIN1, CAVIN2, CCL13, CCL14, CCL18, CCL4, CCL5, CCN1, CCND1, CCT6A, CD163, CD2, CD302, CD320, CD34, CD37, CD3D, CD3E, CD3G, CD44, CD52, CD59, CD68, CD69, CD83, CD8A, CD93, CDH5, CEBPB, CEBPD, CFI, CH25H, CHMP1B, CILP, CLDN15, CLDN5, CLEC14A, CLEC1A, CLEC3B, CNN2, CNTNAP3B, COL15A1, COL18A1, COL6A1, COMP, COTL1, COXFA4, CPXM2, CRABP1, CRACR2B, CRIP1, CRIP2, CST3, CST7, CTNNAL1, CTNNB1, CTSB, CTSC, CTSH, CTSK, CTSS, CTSW, CXCL1, CXCL10, CXCL2, CXCL3, CXCL8, CXCL9, CYTIP, CYYR1, DDIT4, DDOST, DDX5, DIPK2B, DKK3, DOCK9, DPT, DUSP1, DUSP2, EBF1, ECE1, ECSCR, EDNRB, EEF1A1, EEF1B2, EEF2, EFNA1, EGFL7, EGR1, EIF3E, EIF3L, EIF5, ELL2, ELOVL7, EMB, EMCN, EMP1, EMP3, ENG, EPAS1, ERG, ESAM, ETS2, EVA1C, F13A1, F2R, FAM13C, FAU, FBL, FBLN2, FCER1G, FGF7, FGL2, FHL1, FILIP1L, FKBP1A, FKBP9, FLI1, FLNB, FLT1, FMOD, FOLR2, FOS, FOSB, FTH1, FTL, FYB1, FZD4, G0S2, GABARAP, GAPDH, GASK1B, GBP5, GEM, GIMAP1, GIMAP6, GIMAP7, GJA1, GNAI2, GNG11, GNS, GPR183, GPX4, GZMK, HAS2, HCLS1, HCST, HEG1, HHEX, HIGD2A, HLA-A, HLA-B, HLA-C, HLA-DPA1, HLA-DPB1, HLA-DQA1, HLA-DQB1, HLA-DRA, HLA-DRB1, HLA-DRB5, HLA-E, HNRNPA2B1, HNRNPH3, HOXD1, HOXD8, HPGD, HRCT1, HS3ST1, HSP90AA1, HSPA1A, HSPA1B, HSPA2, HSPB1, HSPG2, HYAL2, ICA1, ID1, IER2, IFI27, IGFBP5, IGFBP7, IL10RA, IL1B, IL32, IL33, IL3RA, IL6, IL7R, IMPDH2, IRF1, ITGA6, ITGB2, ITGB4, ITK, ITM2A, ITM2B, ITPR1, ITPRID2, JAG1, JAM2, KCTD12, KLF2, KLF6, LAMA5, LCK, LCP1, LCP2, LDB2, LEPR, LGALS1, LGMN, LIFR, LIMA1, LIMCH1, LIMS1, LMCD1, LOC102724594, LPCAT4, LSP1, LUC7L3, LUM, LY6E, LYZ, MALL, MAMDC2, MANSC1, MASP1, MATN2, MCTP1, MEOX1, MGLL, MGMT, MGST2, MMP19, MMP9, MMRN2, MRC1, MRTFB, MS4A4A, MS4A6A, MS4A7, MT-ATP8, MT-ND1, MT-ND3, MT-ND4, MT-ND4L, MT1E, MT1F, MT1M, MT1X, MT2A, MTUS1, MXRA8, MYL9, MYLK, N4BP2L2, NAMPT, NDRG1, NDUFA3, NEDD9, NET1, NFE2L1, NHERF2, NKG7, NNMT, NOP53, NPDC1, NR4A1, NRN1, NUPR1, OLFM1, PALMD, PCSK1N, PDE2A, PDE4B, PDIA5, PDLIM1, PDLIM5, PECAM1, PGM5, PI16, PIK3R3, PLA2G2A, PLAC9, PLAT, PLAUR, PLEKHH2, PLK2, PLSCR4, PLTP, PLVAP, PNP, PNRC1, PODXL, POLE4, PRCP, PRDM1, PRSS23, PSAP, PTGDS, PTMS, PTN, PTPRB, PTPRC, PTPRCAP, PTPRK, PTPRM, RAB11A, RAB31, RAC1, RAC2, RALGAPA2, RAMP2, RAMP3, RAPGEF3, RARRES2, RASD1, RBP4, RCAN1, REL, RERGL, RGCC, RGS1, RGS10, RNASE1, ROBO4, RPL10A, RPL11, RPL12, RPL13, RPL13A, RPL15, RPL17, RPL21, RPL23A, RPL26, RPL27, RPL27A, RPL3, RPL34, RPL35, RPL37A, RPL38, RPL39, RPL4, RPL9, RPS11, RPS13, RPS16, RPS18, RPS19, RPS2, RPS20, RPS25, RPS26, RPS27, RPS4Y1, RPS5, RPS6, RPS9, RPSA, S100A10, S100A16, S100A4, S100A6, S1PR1, SAMSN1, SCARB1, SDCBP, SEC14L1, SELE, SELENOM, SELENOP, SELENOW, SEMA6A, SERPINF1, SERPING1, SERPINH1, SH3BGRL3, SH3BP5, SKP1, SLC39A8, SLPI, SMAD1, SOCS1, SOCS2, SOD2, SOD3, SOX17, SOX18, SPARC, SPARCL1, SPHK1, SPI1, SPTAN1, SPTBN1, SRGN, SRSF2, SRSF5, STAT1, STING1, STK17B, SYAP1, TACR1, TAGAP, TAGLN, TCF4, TESC, TGFBR2, THBS1, THBS2, THSD1, TIE1, TIMP3, TJP1, TM4SF1, TM4SF18, TMEM176A, TMEM176B, TMEM273, TMSB4X, TNC, TNFAIP1, TNFAIP6, TPSAB1, TPSB2, TPT1, TSC22D1, TSHZ2, TSPAN13, TSPAN7, TSPAN8, TTC39C, TUBA1B, TUBB4B, TXN, TXNIP, TYROBP, UACA, UHRF2, UPP1, USP22, UXT, VAMP8, VASN, VCAM1, VWF, YBX3, YES1, YWHAH, ZBTB16, ZEB2, ZFP36, ZFP36L1, ZFP36L2, ZNF331, ZNF385D

Column: 12943_2021_1419_MOESM24_ESM.xlsx-C6_DC-1-Unnamed_0; 12943_2021_1419_MOESM24_ESM.xlsx-C6_DC-1-Gene
Caption: well as activation markers such as MX1 and S100A8 in keratinocytes (Fig. S8E-F, Table S**23**)  Additional file 24: Table S23
Genes (183): ACAP2, ACTG1, AHNAK, ALCAM, AP1S2, APOD, AQP3, ATP5F1D, B2M, BIRC3, BLVRA, C1QA, C1QB, C1QC, C1S, CALD1, CAPN2, CAST, CAV1, CCL2, CCL4L2, CCL5, CCR7, CD83, CFP, CHCHD10, CLDN1, CLEC5A, CLTB, CLU, CMTM3, COL1A1, COL1A2, COL3A1, COL6A1, COL6A2, COTL1, CPVL, CRTAP, CST3, CTSK, CXCL1, CXCL10, CXCL14, CXCL8, CXCL9, DBI, DCN, DDX3X, DDX3Y, DMKN, DNAJB1, DSP, DUSP2, ETV3, FCER1A, FCGR2B, FOSB, FTL, GBP1, GBP5, GFRA2, GNB2, GPR183, H4C3, HLA-C, HLA-DOA, HLA-DQA1, HLA-DQB1, HLA-DQB2, HLA-DRB5, HSPA6, HSPB1, IFI27, IFI44L, IFI6, IFITM1, IFITM2, IFITM3, IFNGR1, IL13RA1, IL1B, IL1R2, INSIG1, ISG15, ITM2B, JAK1, JAML, KLF4, KRT1, KRT10, KRT14, KRT15, KRT2, KRT5, KRTDAP, LGALS2, LGALS7, LGALS7B, LGMN, LIPA, LRRFIP1, LY6D, LY6E, LYN, LYZ, MAP2K3, MARCKSL1, MGP, MGST1, MRC1, MS4A4A, MSR1, MT-ATP8, MT-ND1, MT-ND3, MT-ND4L, MT1X, MT2A, MX1, MYL9, NFKBIA, NFKBIZ, NICOL1, NLRP3, NR4A2, NUPR1, PABPC4, PAPSS2, PERP, PIM3, PKIB, PLBD1, PLEK, PLTP, PPIF, PRELID1, PSME1, PSME2, PTGER3, PTGS2, PTMS, RAC1, RGCC, RGS16, RNASE1, RNF130, RPL23, RPL23A, RPL27, RPL27A, RPL31, RPL34, RPL35, RPL35A, RPL37, RPL37A, RPL38, RPS11, RPS17, RPS20, RPS21, RPS27, RPS29, RPS4Y1, RTN1, S100A14, S100A2, SERPING1, SFN, SNX10, SPARCL1, SRSF9, STAT1, TIMP1, TMEM123, TPM1, TRAF1, VSIG4, XBP1, YBX1, YWHAH, ZYX

Column: 12943_2021_1419_MOESM24_ESM.xlsx-C7_EC-1-Unnamed_0; 12943_2021_1419_MOESM24_ESM.xlsx-C7_EC-1-Gene
Caption: well as activation markers such as MX1 and S100A8 in keratinocytes (Fig. S8E-F, Table S**23**)  Additional file 24: Table S23
Genes (234): ABCG1, ACAP2, ACTB, ACTG1, ACTN1, ADAM15, ADAMTS1, ADAMTS4, ADIRF, AKR1C3, ANGPT2, ANP32B, ANXA11, AOPEP, AP1S2, APOD, ARL6IP1, ATF3, ATP1A1, ATP5F1D, B3GNT2, BACE2, BAG1, BAG3, BCAM, BCL3, BHLHE40, BRI3, BST2, C1QBP, C2CD4B, CADM3, CALD1, CAPN2, CAST, CBR3, CCDC50, CCDC85B, CCL2, CCL23, CCN2, CD9, CEBPD, CFH, CH25H, CLEC3B, CLTB, CMTM8, COL1A1, COL1A2, COL3A1, COL6A1, COTL1, CPXM2, CRIP1, CRTAP, CST3, CTSH, CXCL14, CXCL2, CXCL3, CYC1, CYP1B1, DAP, DCN, DDIT3, DDIT4, DDX3Y, DEK, DMKN, DNAJB1, DST, DYNLL1, EBPL, EDN1, EMP1, EMP3, ETS2, EVA1C, FKBP9, FLT1, FN1, GADD45GIP1, GBP1, GLUL, GNB2, GSN, H2AZ1, HES1, HLA-DRB5, HPCAL1, HSPA1A, HSPA1B, HSPA5, HSPH1, ICAM1, ID1, IFI44L, IFI6, IFIT3, IFNGR2, IGFBP2, IGFBP4, IGFBP7, IL32, IL6, ISG15, ITGA6, ITM2B, JAK1, JUP, KDELR2, KLF2, KLF3, KLF4, KLF6, KRAS, KRT1, KRT10, KRT14, KRT15, KRT2, KRT5, KRTDAP, KTN1, LAMC2, LAMP1, LGALS1, LGALS7, LGALS7B, LIFR, LITAF, LRRFIP1, LY6D, MALT1, MAP1LC3A, MAP1LC3B, MARCKSL1, MAST4, MCUB, METTL9, MGLL, MGP, MRPL51, MT-ATP6, MT-ATP8, MT-ND3, MTCH1, MX1, MYCT1, MYL12A, MYL12B, MYL9, MZT2B, NBL1, NENF, NFKBIA, NFKBIZ, NNMT, NPDC1, ODC1, OLFM1, OSBPL1A, PARVB, PCBP1, PERP, PHLDA1, PIM1, PIM3, PLPP3, PNPLA2, POSTN, PPM1G, PPP1R15A, PRELID1, PSIP1, PTMS, RAC1, RBM17, RCN1, RCN2, RGS16, RPL23, RPL27, RPL27A, RPL34, RPL35, RPL37, RPL37A, RPL38, RPS2, RPS21, RPS27, RPS29, RPS4Y1, RSRP1, S100A14, S100A2, S100A6, SCARB1, SERPINE1, SFN, SH3BP5, SNX3, SOCS3, SOX17, SOX18, SPAG9, SPTBN1, SRGN, SRSF9, SYNGR2, TACSTD2, TAGLN, TCIM, TESC, TGFBR2, THBS1, THSD7A, TIMP3, TNFSF10, TNFSF9, TPI1, TSPAN13, UBB, VCAM1, VIM, WSB1, YBX1, YBX3, YWHAH, ZFAND5, ZFP36, ZFP36L2

Column: 12943_2021_1419_MOESM24_ESM.xlsx-C8_MPh-Unnamed_0; 12943_2021_1419_MOESM24_ESM.xlsx-C8_MPh-Gene
Caption: well as activation markers such as MX1 and S100A8 in keratinocytes (Fig. S8E-F, Table S**23**)  Additional file 24: Table S23
Genes (149): ACAP2, ADAM28, AFF3, AHNAK, ALDH1A1, AP1S2, ARHGAP5, ARL4C, ATP5F1D, ATRN, B2M, BAG1, BCAT1, C1QB, C2, CCL13, CCL14, CCL17, CCL18, CCL5, CCND2, CD302, CD69, CHCHD10, CLTC, CMTM3, CMTM7, COTL1, CRTAP, CSF1R, CST3, CTSC, CTSK, CXCL3, CXCL8, DDX3X, DDX3Y, DMKN, DSP, DUSP2, DYNLT1, ETV3, FCER1A, FTL, FUS, GAS6, GAS7, GBP1, GK, GNB2, GRB2, HCST, HLA-DQA2, HLA-DQB1, HLA-DRB1, HLA-DRB5, HNRNPA2B1, HSPB1, IFI27, IFI44L, IFITM1, IFITM3, IL10RA, IL1B, IL1R2, IL32, INSIG1, ISG15, ITM2B, JAK1, JAML, KLF3, KRT1, KRT10, KRT14, KRT15, KRT5, KRTDAP, LGALS7, LGALS7B, LTBP2, LY6D, LY6E, LYN, LYZ, MCUR1, MEF2C, MMP9, MT-ATP8, MT-CYB, MT-ND1, MT-ND3, MT-ND4L, MT2A, MX1, NBPF26, NCF4, NENF, NFKBIZ, NUPR1, PARP9, PARVB, PERP, PID1, POU2F2, PPIF, PPP1R10, PRELID1, PTGS2, PTMS, RAC1, RAMP1, REL, RGCC, RGS1, RNF130, RPL23, RPL27, RPL27A, RPL34, RPL35A, RPL37A, RPL38, RPL7, RPS2, RPS21, RPS27, RPS4Y1, RRBP1, S100A9, SERPINF1, SERPING1, SFN, SH2B3, SNRNP200, SPAG9, SQSTM1, STAB1, STAT1, TMIGD3, TNFRSF1B, TPM4, TSC22D3, UBD, WASF2, WSB1, XBP1, YBX1, ZYX

Column: 12943_2021_1419_MOESM24_ESM.xlsx-C9_KC-2-Unnamed_0; 12943_2021_1419_MOESM24_ESM.xlsx-C9_KC-2-Gene
Caption: well as activation markers such as MX1 and S100A8 in keratinocytes (Fig. S8E-F, Table S**23**)  Additional file 24: Table S23
Genes (260): ACAP2, ADRB2, ALDH3B2, ANXA1, AP2S1, APOE, ATF3, ATP1A1, ATP5F1D, ATP5F1E, ATP5MC3, ATP6V0C, ATP6V1F, BAG1, BBC3, BMP2, BRK1, BST2, BTG2, C1QBP, CA2, CALM2, CALML3, CALML5, CAPNS2, CBR1, CCL27, CCNL1, CD55, CDKN1A, CEBPB, CEBPD, CHD1, CKS2, CLDN4, CLEC2A, CLTB, CNIH1, COL17A1, CRABP2, CRIP1, CRTAP, CRYAB, CSRNP1, CYC1, DBI, DDIT3, DDIT4, DDX3X, DDX3Y, DDX5, DEFB1, DNAJA1, DST, DUSP2, EBPL, EEF2K, EFNA3, EGR1, EIF1AY, EIF4A3, EIF6, EMP1, ETS2, EZR, F2RL1, FABP5, FAT1, FKBP1A, FOS, FOSB, GABARAP, GADD45B, GAS6, GATM, GNB2, GPR15LG, GPX4, GRN, GSTP1, GTF2B, H2AC25, H4C3, HERPUD1, HES1, HMGA1, HNRNPA2B1, HNRNPAB, HNRNPH3, HSD17B10, HSPA1A, HSPA1B, HSPH1, ID2, IER2, IFI27, IFI6, IFITM1, IFITM3, IFNGR2, IRF6, ITM2B, JAK1, JUN, JUNB, JUND, KLF3, KLF4, KLHDC2, KRT14, KRT15, KRT17, KRT2, KRT5, KRT6A, KTN1, LAMP1, LGALS7, LGALSL, LY6D, LY6E, LY6G6C, LYPD3, MAFF, MAP1LC3B, MARCKSL1, MCL1, MRPL23, MRPL27, MRPS6, MT-ATP8, MT-ND1, MT-ND2, MT-ND3, MT1E, MT1G, MT1X, MT2A, MTCH1, MX1, MZT2A, MZT2B, NDUFS7, NDUFS8, NENF, NFKBIA, NFKBIZ, NR4A1, NRARP, NUDT8, NUPR1, OAS1, OVOL1, PARP14, PDZK1IP1, PEBP1, PHPT1, PIM1, PIM3, PITHD1, PLK2, PNRC2, POSTN, PPDPF, PPP1R10, PPP1R14C, PRELID1, PRSS3, PSMA7, PTMS, PYCARD, RAB25, RAC1, RAN, RAP2B, RASD1, RBM17, RBM39, REXO2, RHOB, RHOV, RNF11, RPL21, RPL22, RPL23, RPL27, RPL27A, RPL30, RPL31, RPL32, RPL34, RPL35, RPL35A, RPL36, RPL36AL, RPL37, RPL37A, RPL38, RPL39, RPS20, RPS21, RPS25, RPS27, RPS28, RPS29, RPS4X, RPS4Y1, RPS6KB2, S100A14, S100A16, S100A2, S100A7, S100A8, S100A9, SAT1, SDC4, SEC11A, SELENOK, SERPINA12, SERPINB2, SH3BGRL3, SH3YL1, SLBP, SLC25A3, SLC25A5, SLC39A6, SLURP1, SLURP2, SPAG9, SPINK5, SRSF9, STAT1, STX11, TACSTD2, TGM3, THEM5, TIMM13, TIPARP, TMEM134, TMEM45A, TMEM79, TNFAIP3, TNFSF10, TOMM7, TSPAN3, TSPO, TTC39C, TUBA1A, TXNIP, TYMP, VSIG10L2, XAF1, XBP1, YBX1, YWHAH, ZFAND5, ZFP36, ZFP36L1, ZFP36L2, ZNF750

Column: 12943_2021_1419_MOESM24_ESM.xlsx-C10_KC-3-Unnamed_0; 12943_2021_1419_MOESM24_ESM.xlsx-C10_KC-3-Gene
Caption: well as activation markers such as MX1 and S100A8 in keratinocytes (Fig. S8E-F, Table S**23**)  Additional file 24: Table S23
Genes (281): ABI3BP, ACTB, AKR7A2, ALDH3A1, ALDOA, ANXA3, APRT, ARPC2, ATP1A1, ATP1B3, ATP5F1D, ATP5F1E, ATP5ME, ATP5MF, ATP5MK, BAG1, BBC3, BNC2, BRK1, BTF3, BTG2, C12orf75, C15orf61, C6orf62, CA2, CACYBP, CAV1, CBR1, CCDC3, CCL27, CCN1, CCND2, CCNI, CCNL2, CCT3, CEBPB, CEBPD, CHCHD10, CHD3, CHORDC1, CLTB, COMMD6, COX6B1, COX6C, COX7C, COXFA4L2, CREG1, CRIP1, CRTAP, CTSC, CYC1, DDIT4, DDX3Y, DEK, DNAJB1, DNAJB6, DSG2, DST, EBPL, EFNB1, EGR1, EHF, EIF1AY, EIF3E, EIF3F, EIF4A3, EIF5A, ETS2, FABP5, FBLN1, FBXO32, FBXW7, FGFBP1, FHL1, FHL2, FSCN1, GADD45B, GAS6, GNB2, GPBP1, GPC1, GPX4, GRINA, GSTM1, H1-4, H4C3, HERC2, HLA-A, HLA-E, HMGA1, HSD17B10, HSP90AA1, HSP90AB1, HSPA1A, HSPA1B, HSPD1, HSPH1, HTATSF1, HTRA1, ID2, IER2, IER3, IFI27, IFI6, IFITM1, IFITM2, IFNGR2, IGFBP5, IGFBP7, IL20RA, ITM2B, JAK1, KDELR2, KITLG, KLF3, KLF4, KLF5, KLHDC2, KRT15, KRT2, KRT6A, KTN1, LAD1, LAMP1, LARGE2, LGALS7, LGALS7B, LTAP1, MAML2, MARCKSL1, MEGF6, METTL9, MIMS2, MLF2, MRPL18, MRPS6, MT-ATP6, MT-ATP8, MT-CO2, MT-ND1, MT-ND2, MT-ND3, MT-ND5, MT-ND6, MT1E, MT1G, MT1X, MT2A, MTCH1, MYC, MYLIP, MZT2A, MZT2B, NABP1, NDFIP2, NDUFA1, NDUFAF8, NDUFC1, NENF, NFKBIA, NHERF1, NINJ1, OAS1, ODC1, OST4, PEBP1, PERP, PIM3, PMAIP1, POLH, POLR2L, PPA1, PPIA, PPL, PPP1R14C, PPP1R15A, PRELID1, PRRC2B, PTGES3, PTMS, PTOV1, PYCARD, RAC1, RAN, RBM17, RBM3, RCN2, REST, RGCC, RNF11, RNF227, ROMO1, RPL13, RPL21, RPL22, RPL23, RPL26, RPL27, RPL27A, RPL30, RPL31, RPL32, RPL34, RPL35, RPL35A, RPL36, RPL36A, RPL36AL, RPL37, RPL37A, RPL38, RPL39, RPL41, RPLP0, RPS15, RPS15A, RPS20, RPS21, RPS23, RPS24, RPS25, RPS27, RPS28, RPS29, RPS4Y1, RSRP1, SAT1, SEC62, SFRP1, SH3YL1, SLBP, SLC25A3, SLC25A5, SLC25A6, SLC38A2, SLC39A6, SMC6, SNAI2, SON, SORBS3, SPAG9, SPTSSA, SRRM2, SRSF3, SRSF9, SSU72, SUMO1, SUMO2, TACSTD2, TCEAL4, TGFBI, TGIF1, TIMP3, TKT, TLE4, TMA7, TMEM14C, TMEM256, TMEM258, TMEM45A, TOMM7, TPBG, TRAF4, TRIM22, TSPAN3, TTC39C, TUBA1A, U2AF1, UBB, UBE2D3, UBE2E3, UBL5, UQCRB, UQCRQ, UTY, VAPA, VDAC1, WFDC5, YBX1, YWHAH, ZNG1A

Column: 12943_2021_1419_MOESM24_ESM.xlsx-C11_TC-3_NK-Unnamed_0; 12943_2021_1419_MOESM24_ESM.xlsx-C11_TC-3_NK-Gene
Caption: well as activation markers such as MX1 and S100A8 in keratinocytes (Fig. S8E-F, Table S**23**)  Additional file 24: Table S23
Genes (241): ADGRG1, AGTPBP1, AHNAK, ALOX5AP, ANKRD12, ARL5A, ATP1A1, ATP5F1D, ATP8A1, B3GNT2, BAZ2A, BIN2, BRD2, BST2, BTG1, BTG2, CAPN2, CAST, CCDC85B, CCDC88C, CCND3, CCNL1, CD27, CD47, CD55, CDC42EP3, CDK17, CDKN2D, CEP78, CHCHD10, CITED2, CLIC3, CLTB, CMPK1, COTL1, COXFA4, CREM, CSDE1, CSRNP1, CTNNB1, CXCR4, CYBA, CYFIP2, CYTH1, DDX3X, DEK, DGKZ, DHX36, DIAPH1, DMKN, DNAJC1, DSP, DUSP2, EEF1A1, EFHD2, EIF2AK1, EIF4A3, EIF4B, EIF5, ELAVL1, ENC1, FABP5, FAM3C, FBXO34, FCGR3A, FDX1, FNBP1, FNBP4, FTH1, FYN, GLIPR1, GNB2, GNPTAB, GOLPH3, GSK3B, H2AX, H2AZ2, H4C3, HERPUD2, HLA-DRB5, HMGN1, HNRNPAB, HSPA5, IER2, IFI27, IFI6, IFITM1, IFITM2, IFITM3, INSIG1, ISG15, ITGA4, ITGAL, ITM2B, ITSN2, IVNS1ABP, JAK1, JUNB, KHDRBS1, KLF2, KLF3, KLRC3, KLRD1, KRAS, KRT1, KRT10, KRT14, KRT5, KRTDAP, LAMP1, LBH, LGALS7B, LNPEP, LPCAT1, LRRFIP1, LSM14A, LY6D, LY6E, LYN, LYSMD2, MAP1LC3B, MAP3K8, MAPRE2, MARCKSL1, MATK, MBNL1, MBP, MCL1, MCUB, MMP24OS, MT-ATP8, MT-CYB, MT-ND1, MT-ND2, MT-ND3, MT-ND4, MT-ND4L, MT-ND5, MX1, NCOR1, NFKBIA, NIN, NR3C1, NR4A2, NSD3, ODC1, OSBPL8, PABPC1, PAK2, PCBP1, PDCD2, PDIA3, PHF14, PIK3R1, PITHD1, PNRC1, PPP3CC, PRELID1, PRKCH, PRNP, PRSS23, PSIP1, PTGER2, PTGER4, PTP4A1, PTPN22, PTPRA, PTPRC, RAB4A, RAB5IF, RAC1, RALGAPA1, RAP2B, RASSF5, RB1, RBL2, RBM17, RCN2, RGCC, RNF11, RNF115, RNF139, RNF149, RPL10, RPL21, RPL27, RPL27A, RPL37A, RPL38, RPS2, RPS20, RPS26, RPS27, RPS4Y1, S1PR5, SACS, SCAF11, SDCBP, SERP1, SFN, SLAMF7, SLBP, SLC20A1, SLC2A3, SLC38A2, SMCHD1, SOCS1, SQSTM1, SRRM2, SRSF2, SRSF9, SSH2, STK17A, STK17B, SUN2, SYNE1, SYTL3, TAP1, TBX21, TENT5C, TFDP2, TGFB1, TGFBR2, TIPARP, TMX4, TRIR, TUBB2A, UAP1, USO1, VPS37B, VPS4A, WAPL, XBP1, XCL2, YBX1, ZBTB7A, ZC3HAV1, ZEB2, ZFAND5, ZFP36L2, ZYX

Column: 12943_2021_1419_MOESM24_ESM.xlsx-C12_EC-2-Unnamed_0; 12943_2021_1419_MOESM24_ESM.xlsx-C12_EC-2-Gene
Caption: well as activation markers such as MX1 and S100A8 in keratinocytes (Fig. S8E-F, Table S**23**)  Additional file 24: Table S23
Genes (351): A2M, ABCB1, ABCG1, ACADVL, ACAP2, ACTB, ACTN1, ADAM15, ADIRF, AFDN, AFG3L2, AGRN, AHNAK, AKR7A2, ANKRD29, ANXA11, AOC3, AOPEP, AP1S2, AQP1, ARGLU1, ARHGAP29, ARHGAP31, ARID5B, ASAP1, ATF3, ATP1A1, ATP5F1D, B3GNT2, BACE2, BAG1, BCAM, BCL3, BRI3, BST2, C1QBP, C5orf24, CADM3, CALD1, CAPN2, CAPNS1, CAST, CCDC3, CCDC50, CCDC85B, CCL2, CCNL2, CD34, CD81, CD93, CDKN1A, CIMAP1B, CITED2, CLDN5, CLEC2B, CLIC2, CLTB, CMTM8, CNTNAP3B, COL15A1, COL1A1, COL1A2, COTL1, COXFA4, CPVL, CPXM2, CREG1, CRIP1, CRTAP, CST3, CTSH, CXCL14, CYC1, CYP1B1, CYYR1, DAP, DCN, DEK, DIPK2B, DMKN, DNAJA1, DNAJB1, DNAJB4, DNAJC1, DOC2B, DUSP1, DYNLL1, EBF1, EBPL, EEF2K, EGR1, EHD4, ENDOD1, ETS2, EVA1C, FAM174C, FAM50A, FKBP9, FLNA, FLT1, FOS, FOSB, FOXP1, FRY, FTH1, FZD4, GADD45B, GADD45GIP1, GFOD1, GLUL, GNAI2, GNAS, GNB2, GPR146, GRINA, GSN, GUK1, H1-10, H2AZ1, H3-3B, HDAC7, HEG1, HERC2, HGSNAT, HLA-DRB5, HMGN1, HPCAL1, HSF1, HSP90AA1, HSP90AB1, HSPA1A, HSPA1B, HSPE1, HSPH1, ICAM1, ID1, IER2, IER3, IFI27, IFI6, IFIT3, IFITM1, IFITM3, IFNGR2, IGFBP2, IGFBP4, IGFBP7, IL32, IRF1, ISG15, ITGA6, ITGA9, ITGB1, ITGB4, ITM2B, ITPRID2, JAK1, JUN, JUNB, KDELR2, KHDRBS1, KLC1, KLF13, KLF2, KLF3, KLF9, KLHDC2, KRAS, KRT1, KRT10, KRT14, KRT15, KRT2, KRT5, KRTDAP, KTN1, LAMA5, LAMB2, LAMP1, LFNG, LGALS1, LGALS7, LGALS7B, LIFR, LMNA, LRRFIP1, LY6D, MALL, MALT1, MAP1LC3A, MAP1LC3B, MARCKSL1, MATN2, MCF2L, MCUB, MCUR1, METTL9, MGLL, MIMS2, MMP28, MMRN2, MT-ATP8, MT-ND1, MT-ND2, MT-ND3, MT-ND4L, MT2A, MTCH1, MX1, MYC, MYL12A, MYL9, MZT2B, NBL1, NDFIP1, NENF, NFKBIZ, NHERF2, NIBAN2, NKTR, NNMT, NOP53, NPDC1, NR4A1, NR4A2, OLFM1, OLFML2A, OSBPL1A, PAK2, PAM, PARVB, PCBP1, PDIA3, PER1, PHF14, PIM3, PLAC9, PLCG1, PLEC, PLXND1, PNP, PNPLA2, PODXL, PPL, PPM1G, PPP1R10, PPP1R15A, PPP3CA, PRELID1, PREX2, PROS1, PSIP1, PTMS, PTPRB, RAC1, RAMP2, RAPGEF3, RBM17, RBM8A, RBPMS, RCAN1, RCN1, RCN2, REL, REX1BD, RGS16, RIGI, RNF115, RNF130, RPL23A, RPL27, RPL27A, RPL31, RPL34, RPL37, RPL37A, RPL38, RPL8, RPS2, RPS20, RPS21, RPS27, RPS29, RPS4Y1, RPS6KA2, RSRP1, S100A14, S100A2, S100A6, SAT1, SCARB1, SELE, SEPTIN9, SERP1, SERPINE1, SERTAD1, SFN, SH3BP5, SHANK3, SLC2A3, SLC38A2, SLCO2A1, SMCHD1, SNX3, SOCS3, SOD2, SOX18, SPAG9, SPNS2, SPRY1, SPTBN1, SRRM2, SRSF4, SRSF5, SRSF9, SULF2, SUMO3, SUN1, SYNE1, SYNE2, SYNGR2, TAGLN, TAMALIN, TESC, TGFBR2, THSD7A, TIMP3, TM4SF1, TMEM160, TNFAIP3, TNXB, TPI1, TRIOBP, TSC22D3, TSPAN13, TTC19, TUBA1C, TUBB4B, TYMP, UBB, USP22, VIM, VPS4A, VWA1, WNK1, WSB1, WWP1, YBX1, YWHAH, ZFP36, ZFP36L2
